Paper: PMC12375528
Gene lists read by software from the paper's tables and supplementary files (Rummagene). Names were converted to human gene symbols, whatever the organism studied; row order is not kept.

Column: 44154_2025_246_MOESM2_ESM.docx-5-Columns_2
Genes (19): C6orf47 F9 F11 F7 MSH5 GPANK1 BAG6 CLIC1 F5 F10 HSPB8 PRB3 WHR1 HMX1 RLN2 F8 F12 H1-0 ATP5PF
